Gene lists read by software from the paper's tables and supplementary files (Rummagene). Names were converted to human gene symbols, whatever the organism studied; row order is not kept.

Genes (11): ATP7A ATP7B DLAT DLD FDX1 LIAS LIPT1 LIPT2 NFE2L2 NLRP3 SLC31A1
Column: cancers-14-05713.pdf-2-Cuproptosis-Related_Genes

Paper: PMC9688556
